Gene lists read by software from the paper's tables and supplementary files (Rummagene). Names were converted to human gene symbols, whatever the organism studied; row order is not kept.

Genes (28): BAG3, CALU, DNAJB1, DUSP1, EGR1, FOS, FOSB, HIF1A, HSP90AA1, HSP90AB1, HSP90B1, HSPA1A, HSPA1B, HSPA6, HSPB1, HSPH1, IER2, JUN, JUNB, NFKBIA, NFKBIZ, RGS2, SLC2A3, SOCS3, UBC, ZFAND2A, ZFP36, ZFP36L1
Column: 401_2024_2694_MOESM13_ESM.xlsx-GSVA_gene_signatures-Unnamed_27

Genes (1150): AADAT, AARS2, AASS, ABAT, ABCA13, ABCA9, ABCB10, ABCB6, ABCB7, ABCB8, ABCB9, ABCD1, ABCD2, ABCD3, ABCF2, ABHD10, ABHD11, ACAA1, ACAA2, ACACA, ACACB, ACAD10, ACAD11, ACAD8, ACAD9, ACADL, ACADM, ACADS, ACADSB, ACADVL, ACAT1, ACCS, ACLY, ACO1, ACO2, ACOT13, ACOT2, ACOT7, ACOT9, ACOX1, ACOX3, ACP6, ACSF2, ACSF3, ACSL1, ACSL4, ACSL6, ACSM1, ACSM2A, ACSM3, ACSM5, ACSS1, ACSS3, ACYP2, ADCK1, ADCK2, ADCK5, ADHFE1, AFG1L, AFG3L2, AGK, AGMAT, AGPAT5, AGR2, AGXT, AGXT2, AHCYL1, AIFM1, AIFM2, AIFM3, AK2, AK3, AK4, AKAP1, AKAP10, AKR1B10, AKR7A2, ALAS1, ALAS2, ALDH18A1, ALDH1B1, ALDH1L1, ALDH1L2, ALDH2, ALDH3A2, ALDH4A1, ALDH5A1, ALDH6A1, ALDH7A1, ALDH9A1, ALKBH1, ALKBH3, ALKBH7, AMACR, AMT, ANGEL2, APEX2, APOO, APOOL, ARF5, ARG2, ARL2, ARMC10, ARMS2, ASAH2, ATAD1, ATAD3A, ATAD3B, ATIC, ATP10D, ATP23, ATP5F1A, ATP5F1B, ATP5F1C, ATP5F1D, ATP5F1E, ATP5IF1, ATP5MC1, ATP5MC2, ATP5MC3, ATP5ME, ATP5MF, ATP5MF-PTCD1, ATP5MG, ATP5MJ, ATP5MK, ATP5PB, ATP5PD, ATP5PF, ATP5PO, ATPAF1, ATPAF2, ATXN2, AUH, AURKAIP1, BAD, BAK1, BAX, BCAT2, BCKDHA, BCKDHB, BCKDK, BCL2, BCL2L1, BCL2L13, BCL2L2, BCS1L, BDH1, BID, BLOC1S1, BLTP2, BNIP3, BNIP3L, BOLA1, BOLA3, BPHL, C15orf40, C15orf61, C1QBP, C2orf69, C5orf63, C6orf136, C8orf82, CA5A, CA5B, CARS2, CASP8, CAT, CBR3, CBR4, CCDC127, CCDC51, CCDC90B, CCT7, CDC25C, CEP89, CHCHD1, CHCHD10, CHCHD2, CHCHD3, CHCHD4, CHCHD5, CHCHD6, CHCHD7, CHDH, CHPT1, CISD1, CISD2, CISD3, CKMT1A, CKMT1B, CKMT2, CLIC4, CLPB, CLPP, CLPX, CLYBL, CMC1, CMC2, CMC4, CMPK2, COA1, COA3, COA4, COA5, COA6, COA7, COA8, COASY, COMT, COMTD1, COQ10A, COQ10B, COQ2, COQ3, COQ4, COQ5, COQ6, COQ7, COQ8A, COQ8B, COQ9, COX10, COX11, COX14, COX15, COX16, COX17, COX18, COX19, COX20, COX4I1, COX4I2, COX5A, COX5B, COX6A1, COX6A2, COX6B1, COX6B2, COX6C, COX7A1, COX7A2, COX7A2L, COX7B, COX7C, COX8A, COX8C, COXFA4, COXFA4L3, CPOX, CPS1, CPT1A, CPT1B, CPT1C, CPT2, CRAT, CRLS1, CROT, CRY1, CRYZ, CS, CYB5A, CYB5B, CYB5R2, CYB5R3, CYC1, CYCS, CYP11A1, CYP11B2, CYP24A1, CYP27A1, CYP27B1, D2HGDH, DAP3, DARS2, DBI, DBT, DCAKD, DCXR, DDAH1, DDX28, DECR1, DELE1, DEPP1, DGLUCY, DGUOK, DHCR24, DHODH, DHRS1, DHRS4, DHRS7B, DHRSX, DHTKD1, DHX30, DIABLO, DLAT, DLD, DLST, DMAC2, DMAC2L, DMGDH, DMPK, DNA2, DNAJA3, DNAJC11, DNAJC15, DNAJC19, DNAJC28, DNAJC30, DNAJC4, DNLZ, DNM1L, DTYMK, DUS2, DUSP26, DUT, EARS2, ECH1, ECHDC1, ECHDC2, ECHDC3, ECHS1, ECI1, ECI2, ECSIT, EEFSEC, EFHD1, EHHADH, ELAC2, EMC2, ENDOG, EPHX2, ERAL1, ETFA, ETFB, ETFDH, ETFRF1, ETHE1, EXOG, FABP1, FAHD1, FAHD2A, FAM162A, FAM185A, FARS2, FASN, FASTK, FASTKD1, FASTKD2, FASTKD3, FASTKD4, FASTKD5, FBXL4, FDPS, FDX1, FDX2, FDXR, FECH, FH, FHIT, FIS1, FKBP10, FKBP8, FLAD1, FOXRED1, FPGS, FTH1, FTMT, FUNDC1, FUNDC2, FXN, GADD45GIP1, GAPDH, GATB, GATC, GATD3, GATM, GCAT, GCDH, GCSH, GDAP1, GFER, GFM1, GFM2, GHITM, GK, GLDC, GLOD4, GLRX2, GLRX5, GLS, GLS2, GLUD1, GLYAT, GLYCTK, GNG5, GOLPH3, GOT2, GPAM, GPD2, GPI, GPT2, GPX1, GPX4, GRHPR, GRPEL1, GRPEL2, GRSF1, GSR, GSTK1, GSTO1, GSTZ1, GTPBP10, GTPBP3, GTPBP6, GUF1, GUK1, HADH, HADHA, HADHB, HAGH, HAO2, HARS2, HCCS, HDHD3, HDHD5, HEBP1, HEMK1, HIBADH, HIBCH, HIGD1A, HIGD2A, HINT1, HINT2, HINT3, HK1, HK2, HMBS, HMGCL, HMGCS2, HOGA1, HSCB, HSD17B10, HSD17B4, HSD17B8, HSDL1, HSDL2, HSPA9, HSPB7, HSPD1, HSPE1, HTATIP2, HTRA2, IARS2, IBA57, IDE, IDH1, IDH2, IDH3A, IDH3B, IDH3G, IDI1, IFI27, IMMP1L, IMMP2L, IMMT, ISCA1, ISCA2, ISCU, ISOC2, IVD, KARS1, KGD4, KIF1B, KMO, KRT5, KYAT3, L2HGDH, LACTB, LACTB2, LAMC1, LAP3, LARS2, LDHAL6B, LDHB, LDHD, LETM1, LETM2, LETMD1, LIAS, LIPT1, LIPT2, LONP1, LONP2, LRPPRC, LYPLA1, LYPLAL1, LYRM1, LYRM2, LYRM4, LYRM7, LYRM9, MACROD1, MALSU1, MAOA, MAOB, MARS2, MAVS, MCAT, MCCC1, MCCC2, MCEE, MCRIP2, MCU, MCUB, MCUR1, MDH1, MDH2, ME1, ME2, ME3, MECR, METAP1D, METTL15, METTL17, METTL5, METTL8, MFF, MFN1, MFN2, MGARP, MGME1, MGST1, MGST3, MICOS10, MICOS13, MICU1, MICU2, MIEF1, MIMS1, MIMS2, MIPEP, MISO1, MIX23, MLH1, MLYCD, MMAB, MMACHC, MMADHC, MMUT, MOCS1, MPC1, MPC1L, MPC2, MPST, MPV17, MPV17L, MPV17L2, MRM1, MRM2, MRM3, MRPL1, MRPL10, MRPL11, MRPL12, MRPL13, MRPL14, MRPL15, MRPL16, MRPL17, MRPL18, MRPL19, MRPL2, MRPL20, MRPL21, MRPL22, MRPL23, MRPL24, MRPL27, MRPL28, MRPL3, MRPL30, MRPL32, MRPL33, MRPL34, MRPL35, MRPL36, MRPL37, MRPL38, MRPL39, MRPL4, MRPL40, MRPL41, MRPL42, MRPL43, MRPL44, MRPL45, MRPL46, MRPL47, MRPL48, MRPL49, MRPL50, MRPL51, MRPL52, MRPL53, MRPL54, MRPL55, MRPL57, MRPL58, MRPL9, MRPS10, MRPS11, MRPS12, MRPS14, MRPS15, MRPS16, MRPS17, MRPS18A, MRPS18B, MRPS18C, MRPS2, MRPS21, MRPS22, MRPS23, MRPS24, MRPS25, MRPS26, MRPS27, MRPS28, MRPS30, MRPS31, MRPS33, MRPS34, MRPS35, MRPS5, MRPS6, MRPS7, MRPS9, MRRF, MRS2, MSRA, MSRB2, MSRB3, MT-ATP6, MT-ATP8, MT-CO1, MT-CO2, MT-CO3, MT-CYB, MT-ND1, MT-ND2, MT-ND3, MT-ND4, MT-ND4L, MT-ND5, MT-ND6, MTCH1, MTCH2, MTCP1, MTERF1, MTERF2, MTERF3, MTERF4, MTFMT, MTFP1, MTFR1, MTFR1L, MTG1, MTG2, MTHFD1, MTHFD1L, MTHFD2, MTHFD2L, MTHFS, MTIF2, MTIF3, MTO1, MTPAP, MTRES1, MTRF1, MTRF1L, MTRFR, MTX1, MTX2, MUL1, MUTYH, MYG1, NADK2, NAGS, NARS2, NAXD, NAXE, NBR1, NCEH1, NCOA4, NDUFA1, NDUFA10, NDUFA11, NDUFA12, NDUFA13, NDUFA2, NDUFA3, NDUFA5, NDUFA6, NDUFA7, NDUFA8, NDUFA9, NDUFAB1, NDUFAF1, NDUFAF2, NDUFAF3, NDUFAF4, NDUFAF5, NDUFAF6, NDUFAF7, NDUFAF8, NDUFB1, NDUFB10, NDUFB11, NDUFB2, NDUFB3, NDUFB4, NDUFB5, NDUFB6, NDUFB7, NDUFB8, NDUFB9, NDUFC1, NDUFC2, NDUFS1, NDUFS2, NDUFS3, NDUFS4, NDUFS5, NDUFS6, NDUFS7, NDUFS8, NDUFV1, NDUFV2, NDUFV3, NEU4, NFS1, NFU1, NGRN, NIF3L1, NIPSNAP1, NIPSNAP2, NIPSNAP3A, NIPSNAP3B, NIT1, NIT2, NLN, NLRX1, NME3, NME4, NME6, NMNAT3, NNT, NOA1, NRDC, NSUN3, NSUN4, NT5C, NT5DC2, NT5DC3, NT5M, NTHL1, NUBPL, NUCB2, NUDT13, NUDT19, NUDT2, NUDT5, NUDT6, NUDT8, NUDT9, OAT, OBSCN, OCIAD1, OCIAD2, OGDH, OGDHL, OGG1, OMA1, OPA1, OPA3, OSBPL1A, OSGEPL1, OTC, OXA1L, OXCT1, OXLD1, OXNAD1, OXR1, OXSM, P4HB, PABPC5, PACSIN2, PAICS, PAK5, PAM16, PANK2, PARK7, PARL, PARS2, PC, PCBD2, PCCA, PCCB, PCK2, PDE12, PDF, PDHA1, PDHA2, PDHB, PDHX, PDK1, PDK2, PDK3, PDK4, PDP1, PDP2, PDPR, PDSS1, PDSS2, PET100, PET117, PEX11B, PGAM5, PGS1, PHB1, PHB2, PHYH, PI4KA, PICK1, PIF1, PINK1, PISD, PITRM1, PKLR, PLGRKT, PLPBP, PMAIP1, PMPCA, PMPCB, PNPLA8, PNPO, PNPT1, POLDIP2, POLG, POLG2, POLRMT, PPA2, PPIF, PPM1K, PPOX, PPTC7, PPWD1, PRDX2, PRDX3, PRDX4, PRDX5, PRDX6, PRELID1, PRELID2, PRELID3A, PRELID3B, PREPL, PRODH, PRODH2, PRORP, PRSS35, PRXL2A, PSMA6, PSTK, PTCD1, PTCD2, PTCD3, PTGES2, PTGR3, PTPMT1, PTPN4, PTRH1, PTRH2, PTS, PUS1, PUSL1, PXMP2, PXMP4, PYCR1, PYCR2, PYURF, QDPR, QRSL1, QTRT1, RAB11FIP5, RAB24, RAB32, RAB35, RAB5IF, RARS1, RARS2, RBFA, RCC1L, RCN2, RDH11, RDH13, RDH14, RECQL4, REXO2, RFK, RHOT1, RHOT2, RIDA, RMDN1, RMDN3, RMND1, RNASEH1, ROMO1, RPIA, RPL10A, RPL34, RPL35A, RPS14, RPS15A, RPS18, RPUSD3, RPUSD4, RSAD1, RTN4IP1, SAMM50, SARDH, SARS2, SCCPDH, SCO1, SCO2, SCP2, SDHA, SDHAF1, SDHAF2, SDHAF3, SDHAF4, SDHB, SDHC, SDHD, SDR39U1, SDSL, SECISBP2, SELENOO, SERAC1, SERHL2, SETD9, SFXN1, SFXN2, SFXN3, SFXN4, SFXN5, SHMT1, SHMT2, SIRT3, SIRT4, SIRT5, SLC16A1, SLC16A11, SLC16A7, SLC22A4, SLC25A1, SLC25A10, SLC25A11, SLC25A12, SLC25A13, SLC25A14, SLC25A15, SLC25A16, SLC25A17, SLC25A18, SLC25A19, SLC25A20, SLC25A21, SLC25A22, SLC25A23, SLC25A24, SLC25A25, SLC25A26, SLC25A27, SLC25A28, SLC25A29, SLC25A3, SLC25A30, SLC25A31, SLC25A32, SLC25A33, SLC25A34, SLC25A35, SLC25A36, SLC25A37, SLC25A38, SLC25A39, SLC25A4, SLC25A40, SLC25A41, SLC25A42, SLC25A43, SLC25A44, SLC25A45, SLC25A46, SLC25A47, SLC25A48, SLC25A5, SLC25A51, SLC25A53, SLC25A6, SLC30A6, SLC30A9, SLC37A4, SLIRP, SMDT1, SNAP29, SND1, SOD1, SOD2, SPATA19, SPATA20, SPG7, SPR, SPRYD4, SPTLC2, SQOR, SSBP1, STAR, STARD7, STOM, STOML1, STOML2, STX17, SUCLA2, SUCLG1, SUCLG2, SUGCT, SUOX, SUPV3L1, SURF1, SYNJ2BP, TACO1, TAMM41, TARS1, TARS2, TCAIM, TCHP, TCIRG1, TDRKH, TEFM, TFAM, TFB1M, TFB2M, THEM4, THG1L, THNSL1, TIMCC, TIMM10, TIMM10B, TIMM13, TIMM17A, TIMM17B, TIMM21, TIMM22, TIMM23, TIMM29, TIMM44, TIMM50, TIMM8A, TIMM8B, TIMM9, TIMMDC1, TK2, TKT, TMBIM4, TMEM11, TMEM126A, TMEM126B, TMEM143, TMEM14C, TMEM177, TMEM186, TMEM205, TMEM65, TMEM70, TMLHE, TOMM20, TOMM22, TOMM34, TOMM40, TOMM40L, TOMM5, TOMM6, TOMM7, TOMM70, TOP1MT, TOP3A, TPI1, TRAP1, TRIAP1, TRIT1, TRMT1, TRMT10C, TRMT11, TRMT2B, TRMT61B, TRMU, TRNT1, TRUB2, TSFM, TSPO, TST, TSTD1, TSTD3P, TTC19, TUBB3, TUFM, TXN2, TXNDC12, TXNRD1, TXNRD2, TYSND1, UCP1, UCP2, UCP3, UNG, UQCC1, UQCC2, UQCC4, UQCR10, UQCR11, UQCRB, UQCRC1, UQCRC2, UQCRFS1, UQCRH, UQCRQ, VARS2, VDAC1, VDAC2, VDAC3, VWA8, WARS2, WDR81, XPNPEP3, YARS2, YBEY, YME1L1
Column: 401_2024_2694_MOESM13_ESM.xlsx-GSVA_gene_signatures-Unnamed_28

Genes (25): ATF3, CCL18, CCL3, CCL3L1, CCL3L3, CCL4, CCL4L2, DUSP1, EGR1, FOS, GEM, HSP90AA1, HSPA1A, HSPA1B, IER5, JUN, JUNB, JUND, KLF2, NFKBID, NFKBIZ, RGS1, RHOB, TXNIP, ZFP36
Column: 401_2024_2694_MOESM13_ESM.xlsx-GSVA_gene_signatures-Unnamed_29

Genes (209): ACTG1, ADRB2, ARF4, ARID5A, ARRDC3, ATF3, ATF4, BAMBI, BCL2A1, BCL2L11, BHLHE40, BRD2, BTG1, BTG2, C5AR1, CCL1, CCL18, CCL3, CCL3L1, CCL3L3, CCL4, CCL4L2, CCL7, CCNL1, CCRL2, CD14, CD69, CD83, CD86, CDKN1A, CEBPB, CGGBP1, CHD7, CHKA, CITED2, CKS2, CLIC4, CLK1, COQ10B, CREM, CSRNP1, CSTB, CYTIP, DDIT3, DDX3X, DDX5, DLX4, DUSP1, DUSP2, DUSP5, EGR1, EGR2, EIF1, EIF4A1, EMD, ERRFI1, ETF1, ETS2, ETV3, FOS, FOSB, FOSL2, FTL, GADD45B, GADD45G, GCH1, GEM, GLA, GOT1, GPR171, GTF2B, H3-3B, H3-5, HCAR2, HCAR3, HERPUD1, HEXIM1, HILPDA, HIVEP2, HMOX1, HSP90AA1, HSP90AB1, HSPA1A, HSPA1B, HSPA5, HSPA8, IER2, IER3, IER5, IFRD1, IL1B, IMPACT, ING2, JMJD1C, JUN, JUNB, JUND, KCTD12, KDM6B, KLF10, KLF2, KLF4, KLF6, LAIR2, LITAF, LMNB1, LYSET, MAFB, MAFF, MAFK, MARCKSL1, MAT2A, MCL1, METRNL, MT1G, MXD1, NDEL1, NFE2L2, NFIL3, NFKBIA, NFKBID, NFKBIZ, NLRP3, NR4A1, NR4A2, NR4A3, ODC1, OSER1, OSM, P2RY10, PDE4B, PER1, PHLDA1, PIM1, PIM3, PLAUR, PLEK, PLIN2, PLK2, PLK3, PMAIP1, PNRC1, PPP1R15A, PRDX6, PTP4A1, PVR, RAB20, RAB7B, RASGEF1B, REL, RGS1, RGS2, RHOB, RILPL2, RLIM, RRAD, RUNX1, SAMSN1, SDC4, SDE2, SERTAD1, SIAH2, SKIL, SLC15A3, SLC25A20, SLC25A33, SLC38A2, SLC3A2, SMAD7, SOCS3, SPAG9, SPP1, SPTY2D1, SQSTM1, SRGN, SRSF2, SRSF5, STAT3, STK17B, SUB1, TAF7, TGIF1, TIPARP, TLR2, TMED5, TNF, TNFAIP3, TNIP3, TOB1, TOB2, TRA2A, TRA2B, TRIB1, TSC22D2, TSC22D3, TUBA1C, TUBB6, UBALD2, UBB, UBC, UBE2S, VPS37B, WSB1, ZC3H12A, ZFAND5, ZFP36, ZFP36L1, ZFP36L2, ZNF622
Column: 401_2024_2694_MOESM13_ESM.xlsx-GSVA_gene_signatures-Unnamed_30

Genes (129): ACTG1, ANKRD1, ARID5A, ATF3, ATF4, BAG3, BHLHE40, BRD2, BTG1, BTG2, CCNL1, CEBPB, CEBPD, CEBPG, CSRNP1, DCN, DDX3X, DDX5, DES, DUSP1, DUSP8, EGR1, EGR2, EIF1, ERF, ERRFI1, FOS, FOSB, FOSL2, GADD45A, GADD45G, GCC1, GEM, H3-3B, H3-5, HIPK3, HSP90AA1, HSP90AB1, HSPA1A, HSPA1B, HSPA5, HSPA8, HSPB1, HSPE1, HSPH1, ID3, IDI1, IER2, IER3, IER5, IFRD1, IL6, IRF1, IRF8, ITPKC, JUN, JUNB, JUND, KCNE4, KLF2, KLF4, KLF6, KLF9, LITAF, MAFF, MAFK, MCL1, MIDN, MT1G, MYADM, MYC, MYD88, NCKAP5L, NCOA7, NFKBIA, NFKBIZ, NOP58, NPPC, NR4A1, ODC1, OSGIN1, PCF11, PDE4B, PER1, PHLDA1, PNP, PNRC1, PPP1CC, PPP1R15A, PXDC1, RAP1B, RASSF1, RHOB, RHOH, RIPK1, SAT1, SBNO2, SDC4, SERPINE1, SKIL, SLC10A6, SLC38A2, SLC41A1, SOCS3, SQSTM1, SRF, SRSF5, SRSF7, STAT3, TAGLN2, TIPARP, TNFAIP3, TNFAIP6, TPM3, TPPP3, TRA2A, TRA2B, TRIB1, TUBB4B, TUBB6, UBC, USP2, WAC, ZC3H12A, ZFAND5, ZFP36, ZFP36L1, ZFP36L2, ZYX
Column: 401_2024_2694_MOESM13_ESM.xlsx-GSVA_gene_signatures-Unnamed_31

Genes (58): ACTG1, B2M, BTG1, BTG2, CD28, CHKA, CKB, CLDN10, CLDN4, CLU, DDX5, DUSP1, EEF1A1, EGR1, ELF3, ESM1, FOS, FOSB, FUS, FXYD2, FXYD6-FXYD2, GADD45G, H3-3B, H3-5, HSP90AA1, HSP90AB1, HSPA1A, HSPA1B, HSPA8, HSPB1, IER2, IER3, IGFBP7, JUN, JUNB, JUND, KLF2, KLF6, MDH1, MRPS6, MT1G, NDUFC2, NDUFC2-KCTD14, NFKBIA, NR4A1, PIM1, PNRC1, PPP1R15A, RBM3, RHOB, S100G, SLC25A5, SRGN, UBC, UQCRB, VPS37B, ZFP36, ZFP36L2
Column: 401_2024_2694_MOESM13_ESM.xlsx-GSVA_gene_signatures-Unnamed_32

Genes (12): ANOS1, APLNR, AQP4, CHI3L1, COL21A1, GFAP, HEPACAM, MAOB, MLC1, PMP2, SLC1A2, SLC39A12
Column: 401_2024_2694_MOESM13_ESM.xlsx-GSVA_gene_signatures-Unnamed_33

Genes (7): ANOS1, CX3CR1, GLDN, OLR1, SIGLEC10, SIGLEC8, TMEM119
Column: 401_2024_2694_MOESM13_ESM.xlsx-GSVA_gene_signatures-Unnamed_34

Genes (1429): A2M, A2ML1, AASDH, AASS, ABCA3, ABCC3, ABCC9, ABLIM1, ACACB, ACADVL, ACO1, ACO2, ACOT11, ACP6, ACSBG1, ACSL3, ACSL6, ACSS1, ACSS3, ACTN1, ACTN2, ADAM12, ADAM23, ADAMTS9, ADCY2, ADCY8, ADCYAP1R1, ADD3, ADGRA3, ADGRB3, ADGRG1, ADGRL3, ADGRV1, ADHFE1, ADORA1, ADRA1A, AEBP1, AFDN, AGBL4, AGFG2, AGL, AGPAT5, AGT, AHCYL1, AHCYL2, AHDC1, AHI1, AIG1, AK3, AK4, AKAP12, AKAP6, ALDH1A1, ALDH1L1, ALDH2, ALDH4A1, ALDH7A1, ALG14, ALK, ALMS1, AMOT, AMZ1, AMZ2, ANGPT1, ANGPTL4, ANK2, ANKDD1A, ANKFN1, ANKRD45, ANKRD52, ANKRD6, ANO5, ANO6, ANO8, ANOS1, ANTXR1, ANXA1, AOPEP, APC, APC2, APCDD1, APLNR, APOE, APOL2, AQP1, AQP4, ARHGAP29, ARHGAP31, ARHGAP32, ARHGAP39, ARHGAP42, ARHGAP5, ARHGEF10, ARHGEF10L, ARHGEF11, ARHGEF12, ARHGEF17, ARHGEF26, ARHGEF4, ARHGEF40, ARMC2, ARMC3, ARMH1, ARMH4, ARNT2, ARRDC4, ARSJ, ASAP2, ASAP3, ASB3, ASPH, ASPNAT, ASTN1, ASTN2, ATN1, ATOH8, ATP10B, ATP13A3, ATP13A4, ATP1A2, ATP1B2, ATP2B4, ATP9A, AVIL, AZIN1, B3GALT5, B3GLCT, B4GALNT4, B4GALT5, BAALC, BAG3, BAIAP2, BAIAP3, BAZ2B, BBOX1, BBS2, BBS5, BCAN, BCAR3, BCAT2, BCKDHB, BCL2L14, BCL6, BCL9, BCO1, BCR, BDH2, BHLHE40, BHLHE41, BICD1, BMP2K, BMP7, BMPR1A, BMPR1B, BMPR2, BOC, BRINP1, BRINP3, BTBD19, C12orf56, C14orf132, C16orf89, C19orf18, C1R, C1RL, C1S, C1orf198, C1orf21, C2CD2, C2orf72, C3, C3orf70, C8orf34, CA8, CAB39L, CABCOCO1, CACHD1, CACNA1C, CACNB2, CACNB4, CADM1, CADM3, CADM4, CADPS, CALM2, CALN1, CAMK2B, CAMK2G, CAMSAP2, CAMTA1, CAPN2, CAPS, CAPS2, CARMIL1, CATSPERE, CBR4, CC2D2A, CC2D2B, CCDC136, CCDC144A, CCDC170, CCDC171, CCDC191, CCDC30, CCDC9B, CCN1, CCS, CD109, CD151, CD276, CD2AP, CD44, CD63, CD81, CDC14B, CDC42EP4, CDH10, CDH11, CDH2, CDH20, CDH23, CDH4, CDHR3, CDIP1, CDK2AP1, CDKL3, CDS1, CECR2, CEP112, CEP126, CEP164, CEP70, CERS1, CFAP221, CFAP43, CFAP46, CFAP47, CFAP54, CFAP70, CFAP91, CFI, CGNL1, CHDH, CHI3L1, CHI3L2, CHKA, CHL1, CHN1, CHPT1, CHST10, CHST3, CHST6, CHST9, CKB, CLCF1, CLEC16A, CLIC4, CLIP1, CLIP2, CLU, CLYBL, CMTM4, CMYA5, CNIH3, CNKSR3, CNN3, CNOT12, CNTN1, CNTNAP1, CNTNAP3, CNTNAP3B, COL21A1, COL23A1, COL27A1, COL28A1, COL4A5, COL4A6, COL5A3, COL8A1, COLEC12, COLGALT2, CP, CPE, CPEB1, CPEB2, CPEB4, CPNE4, CPNE8, CPSF4, CRACD, CRB1, CRB2, CRIM1, CRISPLD1, CRMP1, CRYAB, CSDC2, CSF1, CSGALNACT1, CSPP1, CSRNP1, CSRNP3, CSRP1, CST3, CSTPP1, CTDSPL, CTIF, CTNNA2, CTNND1, CTNND2, CTNS, CTTN, CTXND1, CUBN, CX3CL1, CXCL14, CYB5B, CYP2J2, CYP46A1, CYP4F11, CYP51A1, CYSTM1, DAAM1, DAAM2, DAB2IP, DAG1, DAPK3, DBI, DCAKD, DCBLD2, DCDC1, DCLK1, DCLK2, DDAH1, DDR1, DDR2, DEAF1, DENND2A, DENND2B, DENND5A, DENND5B, DEPP1, DGKD, DGKG, DHCR24, DHRS3, DHX32, DIP2C, DIXDC1, DKK3, DLC1, DLG2, DLG5, DMGDH, DMWD, DNAAF4, DNAAF9, DNAH14, DNAH5, DNAH6, DNAH7, DNAI4, DNAJB1, DNER, DOCK1, DOCK3, DOCK4, DOCK7, DOK5, DPF3, DPH6, DPP10, DPY19L1, DPY19L3, DPYSL2, DPYSL3, DRC1, DRC11, DRC4, DRC8, DST, DTNA, DTX1, DUSP1, DYNC2H1, DYNC2I1, DYNC2LI1, DZIP1, DZIP3, ECE1, ECE2, ECHDC2, ECI2, ECT2L, EEA1, EEF2K, EFCAB6, EFEMP1, EFHC2, EFNA5, EFNB2, EFR3B, EGF, EGFR, EGLN3, EGR1, EHBP1, EHHADH, ELL2, ELN, ELOVL2, ELOVL5, ELP4, EMID1, EML6, EMP1, EMX2, ENAH, ENDOD1, ENKUR, ENO1, ENTREP1, EOGT, EPB41L1, EPB41L4A, EPB41L5, EPCIP, EPHB1, EPHX1, EPM2A, EPS8L2, ERBB2, ERBB4, ERBIN, ERI3, ESRRG, ETFDH, ETNPPL, EVA1C, EXOC6B, EYA1, EYA2, F3, FABP5, FABP7, FADS1, FADS2, FADS3, FAM107A, FAM120C, FAM131A, FAM135A, FAM135B, FAM167A, FAM168A, FAM169A, FAM171A1, FAM171B, FAM181B, FAM184A, FAM227A, FANK1, FARP1, FAS, FAT1, FAT3, FBXL13, FBXL2, FBXL7, FBXO16, FBXO2, FBXO32, FEM1C, FER, FERMT2, FEZ1, FGD4, FGD6, FGF1, FGF2, FGFR1, FGFR2, FGFR3, FHIT, FHOD3, FIGN, FKBP10, FLNA, FMN2, FNBP1L, FOS, FOSB, FOSL2, FOXG1, FREM1, FRMPD2, FRMPD3, FRS2, FSIP1, FSIP2, FSTL1, FSTL3, FUT9, FZD3, GABBR1, GABRA2, GABRB1, GADD45A, GADD45B, GALNT10, GALNT15, GALNT16, GALNT17, GALNT18, GAN, GAP43, GAREM1, GARIN1A, GASK1A, GASK1B, GATD1, GATM, GBP1, GBP2, GCLM, GDA, GEM, GFAP, GFPT2, GINS3, GIPC1, GJA1, GJA9, GLI2, GLI3, GLIPR1L1, GLIS3, GLRX, GLUD1, GLUL, GMPR, GNA12, GNA14, GNAO1, GNG12, GOLIM4, GORASP1, GPC1, GPC4, GPC5, GPC6, GPD2, GPLD1, GPM6A, GPM6B, GPR135, GPR173, GPR37L1, GPR39, GPRC5B, GPT2, GRAMD1C, GRAMD2A, GRAMD2B, GRIA1, GRID1, GRIK4, GRIK5, GRIP1, GRK4, GSE1, GSN, GUCY1A1, GYG2, HACD3, HAP1, HDDC2, HEATR5A, HECTD2, HEG1, HEPACAM, HEPH, HEPN1, HES1, HFM1, HGF, HHATL, HHIPL1, HIF3A, HIP1R, HK1, HKDC1, HMBOX1, HMGCR, HMGCS1, HNF4G, HOGA1, HOMER1, HOMER2, HOPX, HRH1, HS2ST1, HS3ST3A1, HS6ST1, HSD17B12, HSD17B14, HSPB1, HSPB8, HTRA1, HYDIN, ICA1L, ICAM1, ID1, ID3, ID4, IDI1, IER2, IFFO2, IFI44L, IFIT3, IFITM3, IFT43, IFT88, IGF1R, IGFBP7, IGSF10, IGSF11, IL1R1, IL1RAP, IL33, IMMP2L, INTU, IQCE, IQCH, IQCK, IRAG1, IRS2, ITGA3, ITGA5, ITGA6, ITGA7, ITGAV, ITGB1, ITGB4, ITGB5, ITGB8, ITM2C, ITPKB, ITPKC, ITPR2, ITSN1, JAKMIP2, JAM2, JUN, JUNB, KALRN, KANK1, KATNAL2, KAZN, KBTBD12, KCND3, KCNE4, KCNJ10, KCNMB2, KCNN3, KCTD15, KDM3A, KIAA0319, KIAA0408, KIAA1671, KIAA1958, KIF1A, KIF1B, KIF21A, KLF7, KLKB1, KNDC1, KREMEN1, L3HYPDH, LAMA1, LAMB2, LAMC1, LCAT, LCNL1, LDLR, LEKR1, LGALS3, LGI1, LGI4, LGR4, LHFPL6, LHX2, LIFR, LIMCH1, LIX1, LMNA, LMO2, LMO3, LMOD1, LONRF2, LPP, LRAT, LRGUK, LRIG1, LRP1, LRP10, LRP1B, LRP4, LRP5, LRP6, LRRC1, LRRC3B, LRRC49, LRRC4B, LRRC8A, LRRC9, LRRIQ1, LRRN3, LSAMP, LTBP1, LTBP3, LYRM2, LYVE1, MACF1, MACROD2, MAFF, MAGI1, MAGI2, MAGI3, MALRD1, MAMDC2, MAN1C1, MAOA, MAOB, MAP1B, MAP3K13, MAP3K14, MAP3K5, MAP4, MAP4K4, MAPK10, MAPK4, MAPRE2, MAPT, MAST4, MAT2A, MBOAT2, MCC, ME3, MED12L, MEGF10, MEGF9, MEIS1, MEIS2, MEP1B, METRN, METTL15, MFAP3L, MFHAS1, MFSD2A, MGAT4C, MGLL, MGST1, MICALL2, MID1, MIDN, MINDY4, MKLN1, MKRN3, MLC1, MLF1, MMD2, MMP28, MOK, MORN4, MPDZ, MPZL1, MRAS, MROH7, MRTFB, MSI1, MSI2, MSMO1, MSRA, MSRB3, MT1E, MT2A, MT3, MTCL3, MTHFD1L, MTSS2, MTURN, MXI1, MYBPC1, MYCBP, MYEF2, MYH10, MYH14, MYLK, MYO10, MYO1E, MYO5C, MYO6, MYO9A, MYOM1, NAALADL2, NACC2, NADK2, NALF1, NAMPT, NAV1, NAV2, NAV3, NBPF14, NCAM1, NCAM2, NCAN, NCKAP1, NCS1, NDEL1, NDRG2, NDRG4, NEB, NEBL, NEIL1, NEK11, NEK6, NEO1, NES, NEXN, NFASC, NFAT5, NFIA, NFIB, NFIX, NHS, NIM1K, NINL, NKAIN3, NKAIN4, NLGN2, NLGN4X, NLGN4Y, NMD3, NME5, NMNAT3, NNMT, NOL4, NPAS2, NPAS3, NPHP1, NPNT, NPTN, NQO1, NR3C2, NR4A1, NRBP2, NRCAM, NRG2, NRG3, NRP1, NRP2, NRXN1, NSMF, NT5C2, NTM, NTN1, NTNG1, NTRK2, NTRK3, NUDT4, NUMB, NUMBL, NUP210L, NWD1, NXN, OAF, OGFOD1, OGFRL1, OLFM2, OPHN1, OSBPL11, OSBPL6, OSGIN2, OSMR, OTUD7B, P2RY14, P3H2, PACRG, PADI2, PALLD, PALM, PAMR1, PAPLN, PAPPA, PAPPA2, PAQR3, PAQR8, PARD3, PARD3B, PARVA, PAX6, PAXBP1, PBX1, PBXIP1, PC, PCDH9, PCGF5, PCSK5, PDE1C, PDE4B, PDE4DIP, PDK3, PDLIM3, PDLIM5, PDLIM7, PDPN, PDZRN3, PEA15, PEBP1, PEBP4, PER1, PER2, PER3, PFDN1, PFKFB2, PFKFB3, PFKP, PGCKA1, PHACTR3, PHF21B, PHKA1, PHKG1, PHLPP1, PHLPP2, PHYHD1, PHYHIPL, PIPOX, PIR, PITPNC1, PITPNM2, PKD1, PKIA, PKIG, PKNOX2, PLA2G12A, PLA2G5, PLA2G6, PLAAT3, PLCD1, PLCD3, PLCE1, PLCH1, PLEC, PLEKHA4, PLEKHA5, PLEKHA6, PLEKHA7, PLEKHB1, PLEKHG1, PLK3, PLOD2, PLPP1, PLPP3, PLPP4, PLSCR1, PLSCR4, PLXNA2, PLXNB1, PLXNB2, PMEPA1, PMP2, PNPLA7, PON2, PPARGC1A, PPFIA1, PPFIA2, PPIL6, PPM1K, PPP1R42, PPP1R9A, PPP2CB, PPP2R2B, PPP2R3A, PPP4R4, PRDM16, PRDM5, PRDX6, PREX2, PRICKLE2, PRKAA2, PRKCA, PRKD1, PRKG1, PRKN, PRNP, PROS1, PRR5, PRRX1, PRSS23, PRSS51, PRTFDC1, PRXL2A, PSAT1, PSD2, PSD3, PSMG4, PTCD1, PTCHD1, PTGDS, PTN, PTPN21, PTPN9, PTPRF, PTPRZ1, PTTG1IP, PURG, PWWP3A, PXDN, PYGO1, QKI, QTRT1, RAB11A, RAB34, RAB4A, RAB6B, RABGEF1, RAD9A, RADIL, RAI14, RALGDS, RAMP1, RANBP3L, RAPGEF3, RASD1, RASGEF1A, RASGEF1B, RASL12, RASSF8, RAVER2, RBFOX2, RCAN1, RDX, REPS1, REV3L, RFTN2, RFX2, RFX3, RFX4, RGL1, RGL3, RGMA, RGN, RGR, RGS11, RGS12, RGS20, RGS22, RGS6, RHBDL2, RHOB, RHOBTB2, RHOBTB3, RHOC, RHOJ, RHPN1, RHPN2, RIC3, RIC8B, RIGI, RIMKLB, RIMS1, RIN2, RING1, RIPK2, RNF150, RNF180, RNF182, RNF19A, RNF215, RNF217, RNF43, ROCK2, ROR1, RORA, RORB, RPS6KA2, RRAS2, RUBCN, RUBCNL, RUFY3, RYR3, S100A10, S100A6, S100B, SAMD4A, SASH1, SAT1, SAT2, SATB2, SCARA3, SCD5, SCG3, SCGB2B2, SCML1, SCN1A, SCN8A, SCRG1, SCRN1, SDC2, SDC4, SEC11C, SEC14L1, SEC14L2, SEMA3A, SEMA3B, SEMA4B, SEMA6A, SEMA6D, SEPTIN11, SERGEF, SERPINA3, SERPINB6, SERPINE2, SERPING1, SERPINI2, SESN3, SFTPD, SFXN5, SGCD, SGIP1, SHB, SHC2, SHC4, SHISA5, SHISA6, SHISA9, SHOC1, SHROOM3, SIK2, SIRPA, SLC12A4, SLC13A3, SLC14A1, SLC15A2, SLC16A1, SLC16A9, SLC18B1, SLC19A2, SLC1A2, SLC1A3, SLC20A2, SLC24A1, SLC24A4, SLC25A18, SLC25A26, SLC25A27, SLC25A29, SLC25A33, SLC25A43, SLC27A1, SLC35D4, SLC35F1, SLC35G2, SLC39A11, SLC39A12, SLC39A14, SLC3A2, SLC43A2, SLC44A3, SLC4A4, SLC60A2, SLC7A11, SLC7A2, SLC9C2, SLCO1C1, SLCO3A1, SMAD1, SMAD6, SMAD9, SMARCA1, SMC5, SMO, SMOX, SNAP91, SNCAIP, SNED1, SNTA1, SNX21, SNX32, SNX7, SOBP, SOCS3, SOD2, SORBS1, SORBS3, SORCS2, SOX13, SOX2, SOX5, SOX6, SOX9, SPACA6, SPAG1, SPAG16, SPAG9, SPARC, SPARCL1, SPART, SPATA17, SPATA6, SPECC1, SPEG, SPIRE1, SPOCD1, SPON1, SPOP, SPP1, SPRED2, SPRED3, SPRY2, SPSB1, SPTAN1, SPTBN1, SQSTM1, SRF, SRGAP1, SRGAP3, SRPX2, SSBP2, SSPN, ST3GAL5, ST6GALNAC5, STK3, STK32A, STK33, STK38L, STK40, STOM, STON2, STOX1, STPG2, STRIP2, STX12, SUGCT, SYBU, SYCP2, SYCP3, SYNC, SYNE1, SYNM, SYT11, SYT14, SYT17, SYTL4, TAFA5, TAGLN, TBC1D19, TBL1X, TCEA3, TCF4, TCF7L1, TCF7L2, TCTN1, TDRP, TEAD1, TENM2, TENM4, TENT5A, TET1, TEX2, TEX9, TFE3, TGFB2, TGFBR3, THBS1, THBS3, THBS4, THSD7A, TIMP3, TIPARP, TJP1, TJP2, TKT, TLCD4, TLE1, TLN2, TLR4, TMBIM1, TMC1, TMEM132A, TMEM132B, TMEM132E, TMEM150C, TMEM163, TMEM164, TMEM178B, TMEM184B, TMEM205, TMEM220, TMEM232, TMEM41B, TMEM47, TMEM67, TMPRSS5, TMT1A, TMTC1, TNC, TNFSF14, TNIK, TNNI3K, TNRC6A, TNS1, TOB2, TOGARAM2, TOM1L2, TP53BP1, TP53BP2, TPCN1, TPD52L1, TPM1, TPP1, TPST1, TRAF3IP2, TRAK1, TRDMT1, TRIM9, TRIO, TRPC1, TRPM3, TRPS1, TSC22D1, TSC22D2, TSPAN7, TTC21A, TTC23, TTC28, TTC4, TTC7B, TTC8, TTLL3, TTLL4, TTLL9, TTYH1, TUBA1A, TUBB2A, TUBB2B, TUBB3, TULP3, TXNRD1, UAP1, UBC, UBE2H, UBR5, UBTD1, UGGT2, ULK4, UNC5B, UNC79, UPP2, UPRT, URB1, USH1C, USP40, USP53, USP54, VAT1L, VAV2, VCAN, VCL, VGLL4, VIM, VSIG10, VWA3A, VWA3B, VWCE, WARS1, WASF3, WBP2, WBP2NL, WDFY3, WDR17, WDR45, WDR49, WFS1, WIPF2, WLS, WNK2, WNK3, WWC1, WWOX, WWTR1, YAP1, YBX3, ZBBX, ZBTB20, ZBTB21, ZBTB7C, ZC2HC1A, ZDHHC15, ZDHHC2, ZFHX2, ZFHX4, ZFP36, ZFP36L1, ZFYVE21, ZFYVE28, ZHX3, ZMAT1, ZMAT3, ZMIZ1, ZNF19, ZNF248, ZNF334, ZNF345, ZNF423, ZNF462, ZNF516, ZNF518A, ZNF521, ZNF532, ZNF608, ZNF717, ZNF827, ZNF98, ZNRF3, ZSCAN5A, ZSWIM5, ZSWIM6
Column: 401_2024_2694_MOESM13_ESM.xlsx-GSVA_gene_signatures-Biermann_J_et_al_1

Paper: PMC10884227 (part 2 of 6)
